Paper: PMC13799476
Source: Rummagene, which extracts columns of genes from supplementary tables. Genes are given as human symbols even where the study used another organism, and not in the table's order.

Column: v1.xml-Table_2-Gene_Annotation
Genes (6): LHFPL4 PRLHR OTUD7A CHGA ZYG11A ELOVL2
